Gene lists read by software from the paper's tables and supplementary files (Rummagene). Names were converted to human gene symbols, whatever the organism studied; row order is not kept.

Genes (1783): MSRB2, MAN2A1, TAB2, KAT8, OSM, RDH11, MRPL27, CASP7, RPL27, CAMK2N2, EBP, IGSF6, DDHD1, BMAL1, EIF4E2, FCF1, H4C1, TNS3, CEBPB, TRIM11, CLEC4G, SLC25A33, ILKAP, EGR3, TUBA1B, CYC1, PTP4A2, HCFC2, MAPRE2, CCDC43, DIRAS2, HDAC4, NUP43, OPTN, GTF2F2, VPS25, CISD1, BDH2, MARS2, FNBP1L, NDUFS4, PSMC1, ADGRL4, LAMP1, SGF29, LMTK1, PRELP, NDUFA3, SIAH1, CHCHD7, INCENP, LXN, ERN1, PRDX5, MYO1F, PSMB5, ANKMY2, NSD2, KPNB1, RP9, RPS3, DAAM1, ASZ1, RAP2C, HS3ST3A1, SCD, BDH1, AGPAT4, EHD1, MAP2K1, SNX10, RAD23B, ACTB, CEP135, MCEE, GSTK1, TREM2, NT5C, RNF213, DYNLT2B, ZEB1, MTMR1, DOCK2, SKIC8, GXYLT1, PCF11, WDR82, SPRR2A, WHRN, HSD11B1, PPP4R3A, GTF2F1, CCT6A, TPD52L2, KLRD1, OSBPL11, HECA, COPZ1, SLC41A2, PRPF6, PIP4P2, HSPB6, PRKD2, SORT1, RWDD4, PRPS1L1, MYBPC2, BMPR1A, NOCT, PRICKLE3, RBM18, BICD2, PPP3CC, RO60, FKBP5, TRNAU1AP, LYSMD1, CD48, YTHDF1, MKLN1, CALCA, BET1L, CCL24, CLDN12, TMEM141, TIMP2, PARL, ERGIC2, TRAPPC4, SELP, TMEM184B, CUL1, EEF1B2, GPR176, DENND3, NACC2, COX7B, CCNG1, CLPP, PLEKHO2, TMEM109, CPAP, CXCR3, ERRFI1, PJA1, RNASE4, C1GALT1C1, F8A1, TMEM106A, DDX25, HNRNPC, DCAF5, NUP93, YIPF4, UCHL3, ELOA, ATP5F1A, NUCLEOLIN, DHPS, TIMM44, MANEA, ANOS1, CSRNP1, GABARAP, CTDSPL2, TBC1D9, POLR2F, ZXDA, TSC22D3, COX6C, PRIM2, IGFBP5, ZHX2, ABHD14B, STAT3, ORAI3, SNX9, HUWE1, ABHD12, RBM4, TNFAIP2, MMP13, DRG2, APBA3, MAP2K4, SLC26A6, SLC38A6, GAB3, TPD52, UBA2, SPCS3, DISP1, ABCB7, SIRT3, PRPS1, SH3YL1, IL10, CD8B, SPOP, CSTF3, TXNRD1, NDUFA1, INPPL1, LY6E, TM6SF1, PLEKHF2, GATA6, ADAM32, GINS4, SEC61B, MYO1G, FBP1, FOS, THAP11, CCNO, ACSL4, SIVA1, BCL2L13, PHTF2, NUPR1, STK17B, MT-CO2, CTCF, NFATC3, F2R, CD9, EGR1, HTATSF1, ENOPH1, TRB, MTDH, IL1B, CDC37L1, SNX6, CEP350, KLHL14, LGALS3BP, ATP1B1, PPIE, HSPE1, NOMO1, ARL5B, SETD7, GNAZ, FCER1G, DDX11, SLC7A6OS, IFITM2, SLU7, ARPC3, FCRL5, ULK1, PPM1E, ZFP3, ARHGAP18, ELAC1, PITPNB, IER3IP1, ISCA1, TRIM34, ZNHIT2, RRP12, PHF3, CDK19, TAF12, ZC3H6, GRSF1, WNT2, ARG2, B9D2, NDUFB10, ZFP69, DYNLT2, ECHS1, CFAP20, YAF2, POLD4, SLC15A3, LPAR6, SCAMP4, CFB, RPS16, HACD3, ZNF148, CUL4B, SSNA1, ABHD2, SNX25, TLK1, GUCA1A, RNF6, CEP170, UBE2A, ARIH2, CEP152, IRF8, ATG16L1, CPSF6, NAMPT, COASY, PPP4C, SDF2, PSMA2, EXD2, SLC6A12, FCMR, TK2, REV1, DDX41, HACD1, COP1, SPAG9, BANF1, GPATCH4, GNGT2, ACO2, COQ5, ALYREF, YPEL5, PLPP6, PTER, BHLHE40, CDC42EP3, PIGQ, HSPA2, KLHDC9, PCMT1, BIRC3, CTSC, LMAN2, CCDC90B, C2, CD3E, RAB3D, CD81, CASP2, SPP1, IL10RA, SEC11C, RABGEF1, IGF2BP2, NDUFV1, EMILIN2, CTSS, MAGOHB, IDH2, POLR2D, TAL1, SEC31A, TERF2IP, C1QB, GPR171, TMEM135, CYP1B1, SRSF9, RNF103, SEC61A1, PACS2, VAMP2, COX7A2, RAP1B, PPP6R1, ADAM17, GPX1, ETFA, MOGS, FKBP4, PPCS, NRDC, PSMA7, SLC34A1, KMT5B, CCNG2, KLHL27, PKN2, GRIPAP1, NDFIP1, ALG1, WAS, ADAT2, LRRC8A, RNF11, FBXO33, LSM8, MRGPRX2, CHERP, CDC73, PLCL2, TNRC6A, FAHD1, NUP42, ELL3, PRKCD, BST2, NIN, TOPORS, CDC42EP4, DHX33, OAF, SMC6, HS2ST1, ATP6V1B2, LRRC28, NADK, PSKH1, RNASEH1, DRC4, RPS7, SLC25A17, HSPH1, FIGNL1, ATXN10, MEIS2, ARMC3, QTRT1, OTUD5, IPO4, FXYD6, PFAS, EIF2B1, EME2, PRPF40A, TTC3, PLEKHB2, CAV1, LEPROTL1, CD14, PSMB9, FCGRT, ZBTB1, S100A10, ZFP30, CYP7B1, SENP3, INPP5A, FGL2, TMEM106C, FCHO2, CUL3, IL36A, TAGLN2, OSGEP, EXOSC5, CHORDC1, MGST2, PHF10, DDX52, ZFYVE16, RPS9, TRMT10A, ORC3, EGFR, GPR183, RNPEP, ARHGAP45, GFI1, FZD1, PLEKHM2, ATP13A2, LSM6, PPP2CB, PARP8, COQ9, GPC1, FGD6, LY6S, PTGR2, NDUFB5, TMBIM1, CBX7, BOLA1, COG3, BIRC2, H6PD, RSBN1, RCE1, OSTF1, HARBI1, RPAP2, TENT2, RASL11B, STAMBPL1, PLEK, STIM2, GZF1, IPPK, PPP1R8, ZMAT1, TFRC, DICER1, GOLPH3L, DAZAP2, TTC13, LCN2, RNF130, GOSR1, CYFIP1, SCLY, ZFYVE27, PFN1, OXCT1, SLC23A2, PFN2, MEFV, LYVE1, TGFB1, PPIF, INTS7, LRP11, BBS2, POU2F2, PLEKHA3, CHMP5, ADSS2, PSENEN, ORM1, MRPL11, DDX46, IL4, CEP83, S1PR2, RSRC2, PRKAB1, UBR5, ABHD16A, DNAJC4, SPATA6, CTSL, AHCTF1, IGF1, PIK3CB, PPP1R3F, TSLIG1, DCLK3, SLMAP, MTERF1, DYNLL1, IL1R2, GAD1, ZNRF1, RPS6KA4, IFT52, UFD1, CORT, CDK2AP2, MMP2, CUEDC2, UBE2D2, KLHDC2, MKRN2, ARMCX5, ATP6V1H, SNAPC3, RIMS3, CTSE, GNG10, DOCK6, TTC7B, INSL6, DCUN1D5, TSPAN32, RBPMS, ALKBH6, STXBP5, CHMP4B, CC2D1B, MNS1, PRICKLE1, COX18, UXT, FPR1, ANAPC13, SIPA1L2, EIF2A, S100A1, SLC30A2, UBQLN4, CD164, SUN2, OBI1, C1QL2, POLR1H, NOC3L, TMCC1, GNB2, CCDC127, LETMD1, RRAGB, LIN7C, SNRPD2, CAP1, RNASEK, EDC4, MAP2K3, NDRG1, MSS51, SIGMAR1, XPO6, CLPX, AFF4, FOLR2, PPP2R5E, RNASET2, ATP10D, MRPL9, SGPP1, LTV1, PLRG1, TRIM27, LRRTM1, SLC3A2, PIGX, DDI2, ZKSCAN3, UFC1, ISCU, SRSF3, CXCL14, RARS1, KDM2A, TRIM28, TMEM154, MAPK14, TMEM120A, RABGAP1L, TRIM39, SMARCA1, KCTD1, TNF, TAF1A, ST6GALNAC3, CD53, GNB1, CPE, SCNM1, ARHGEF11, FCHSD2, ZBTB24, ABCC3, ARHGAP26, RPS15, CCDC92, TARS1, GIMAP5, TMEM126B, MBNL2, VWA5A, MRPS24, BSDC1, COX6B1, GTPBP6, FLNB, CD74, GNPAT, PLS3, RBM12, PRTN3, PIK3C3, VARS2, ATG5, PIAS1, CYTIP, UQCRC1, CAB39L, RHBDL2, NOXO1, STIM1, SLCO2B1, DHRS1, UBE3D, CMTM4, HHEX, LONRF3, COQ4, NIPAL3, PRMT6, CDKN1C, NUDT6, ANPEP, PXMP4, CALML4, GLRX, CCL3, SLC7A11, RNF5, GBP1, ST7L, GPN2, TMEM208, PDCD4, CCL25, RCAN3, NFATC2IP, NDFIP2, TCEAL8, SRGN, RLIM, TCN2, CCDC12, AHNAK2, KLF7, IPO5, GPX4, PSMB6, PSMG2, UNC13B, LBP, COMMD7, SRSF5, HACD4, RGS10, TESK1, ALG10B, MUC13, RPS6, ALDH6A1, MED21, MAP4K2, NCAPD3, RASA1, ILF2, HUS1, EXT1, SOS2, ACOD1, DYRK1A, GIMAP6, ARIH1, WASHC3, CPSF2, UBL7, C3, CYCS, TLR2, PCCB, RALGPS1, NDUFAF1, NDST2, MTREX, DHX36, UBL5, NEUROG3, TMEM71, PNO1, SDC4, RRAD, WBP4, RPL22L1, SRR, DNER, KLHL41, KPNA1, MIF, EIF2B5, CNRIP1, SSR2, RNF139, MED31, UBE2G1, GNAI2, KIF23, TXNDC12, EIF4EBP2, ERCC1, CARS2, APOE, RELB, BOLA3, DGKD, MRPL12, FAS, AURKA, GLO1, MED10, RFESD, IRS2, CCL7, ECSIT, NFE2, DNAJC5, FUBP1, CTNNBIP1, IL1A, SMAD2, EPGN, PF4, TMEM9B, TNFSF9, SLC27A3, IFRD1, ARHGAP29, CERT1, RNF145, CASP4, TAB3, MYL6, STK11IP, TFG, GPRASP3, TUBB6, CD52, LY6D, RAF1, MGST3, PIH1D1, SURF2, RUVBL2, DCUN1D4, TMEM192, GSPT2, RNF141, EIF4A1, POLA2, KTI12, PDCD2, CEPT1, MNAT1, FEZF2, BCAS2, EED, MSMO1, NT5DC1, CLCN7, SBDS, CENPL, EGR2, NOL8, PHOSPHO2, ARFIP1, ZBED4, YWHAQ, SEC24C, MVP, HTRA4, NARS2, ATG12, ARMC10, SCCPDH, MFAP3, PRKAG1, POLE4, GNA14, STAU2, CRIPT, MANBAL, ARV1, EXOSC8, PFDN2, DYNC1H1, COQ7, PPTC7, UCK2, NDUFA11, KCTD3, CCR6, BZW1, RUFY1, MSN, BLMH, ANXA1, CDK5R1, ALG5, CTTNBP2NL, CORO1A, CD68, PSMB4, DNAJB9, MAGEE1, NISCH, RAB2A, TXNIP, CHST7, POGLUT1, GATA2, RBM15, UBE2E2, MRPL28, BLOC1S6, COX7A2L, EARS2, ALOX5AP, RIOX2, COMMD9, SUPT6H, UAP1, SUPV3L1, KPNA3, THOC5, SDHAF3, NOC2L, MOB3B, DYRK3, LPAR4, HYCC1, HYI, GADD45A, UBE2Q1, SLC38A2, AURKAIP1, OGT, MRPL50, DNAJB6, ATP5ME, SLX4, PRDX3, IFT80, TRMT10C, MMP12, VPS4A, COPB2, MYL4, SCOC, PDIA3, THBD, BCKDHA, CPQ, MDFIC, ANKRD28, AIM2, CCDC59, WIPF3, HNRNPL, BLVRA, UTP11, RBM45, UPP1, RPL31, IFI30, RAE1, PROK2, YJU2B, GLE1, PLEKHM1, SH3BP5L, MIER3, SNRPF, MVD, IRF2BP1, HAL, H2AZ1, FHOD1, MSH6, ZCCHC17, ARL5A, GPR65, RAB28, OOSP2, POLR2L, MT-ND6, ANKRD37, TMEM42, BRIX1, SNX7, ACADSB, TM9SF2, NARF, COX10, PMS2, NDC1, LENG9, ABCB4, DENND4B, PAIP2, CRNKL1, PPIP5K1, VPREB3, STARD3NL, KLF9, ZFHX2, PCBP1, RAPGEF2, DENR, NT5C3A, ZNF496, SRSF4, C8G, MAP1LC3B, FBXO25, PIK3AP1, ZMYM5, PEX13, PTP4A1, IRAK2, FAIM, TBCA, PER2, MAP3K6, SEL1L, HIBADH, KCNK13, LCP1, S100PBP, CARHSP1, USP28, REEP4, SLC50A1, MACROH2A1, BCL2, ELOC, KLHL7, RPS13, HMOX2, ARG1, CLEC4E, TIGD2, LRRC8C, DCAF6, GTF2H3, DUSP2, WIPF1, RPF1, HSD17B10, SELENOK, GTF2H5, SF3B3, AMMECR1L, ZFP36L1, FKTN, C4A, SESN1, GLB1L, CASP1, EDNRA, IL13RA1, ARPP19, IP6K1, GFER, CSRP1, RAC1, CSE1L, ZRANB2, PARVG, DOK4, SBNO2, FZD6, KIF20B, POP5, R3HDM2, CAPN15, H2AC8, ACOT1, PPIP5K2, SELENOM, GMEB2, CWF19L2, NAA16, PSAP, ZWINT, PCBP4, PPID, RACK1, YKT6, VAMP3, CRCP, LIN54, ATP5MC2, POU2AF1, LIG3, PIN4, SLC30A7, GHITM, ZHX1, PCBP2, TMX4, GNL3, NELFA, ENO1, SLC25A3, TMEM62, SMPDL3B, PTPN6, ALDOA, NMD3, SH3PXD2B, NUDT19, LY96, EIF3K, AHI1, TCEA3, ZNF260, PRCP, CEP97, IAH1, DEXI, ASB8, PRPS2, HAX1, GTF3C3, PLK2, ACER2, NIT1, HERC4, STK38L, TMED10, COMMD5, NKRF, RFTN2, MLYCD, CCRL2, MED30, SEC16A, PTK2, IFITM3, VCL, AKAP8, STAMBP, VTI1B, ARRDC3, COMMD8, TSC22D2, CHST1, EIF2B2, SDHD, POLR2G, NPC1, RPL7A, SRP72, FEM1C, BRIP1, IRAG2, RPL29, SEC63, RPS6KA3, CHCHD4, CYB5A, MTMR12, CEP78, FLNA, FUBP3, PPP3CB, USP1, SNX5, TIAM2, RPL3L, TMOD4, TMEM87A, MRPS12, STX4, DDX1, SNAP29, SCHIP1, RELL1, ATP6V0E1, CENPB, RPF2, CCT8, PHF2, RAC2, CAMLG, WFDC1, DAB2IP, ZNHIT1, SLC4A8, ZC3H12D, HCST, PTEN, COQ2, BAX, MTRF1L, CDCA7, DDX19A, RIBC1, ATP6V1A, FBXO41, TTC4, ZDHHC4, PUSL1, PEF1, PIGL, TIMD4, IFNB1, MRPL52, RNF144A, GSTO1, HPSE, MT-ATP6, NOL9, IDH1, HAVCR2, HPS1, ANGEL2, MRPS30, ALG11, PRDM15, UVRAG, MRPS33, TM2D2, KAT7, SLC25A39, CAPNS1, SMAD1, GALK1, ARID5A, TMEM126A, GADD45G, CCDC124, MATR3, GMCL1, POLE3, BLOC1S4, IRF4, AGTRAP, WDR73, SPG21, FAM234A, RNF19B, P2RY1, SELPLG, CAPN7, CETN3, DTX4, CYBA, RETSAT, VAPA, GTPBP8, CDKN1A, PCNA, FLVCR1, TGFBI, ATP6V1D, ZC3HAV1, CD55, FARP2, COPS6, IFT20, IL17RA, ACVR1, NFKB2, NEDD1, TIMP1, R3HCC1, ARL1, ZBTB41, CCDC82, ERH, POLK, DNAJB11, GAS2L3, PHLDA1, PICALM, EIF2AK1, DECR1, NKIRAS2, EXTL2, NT5E, MAPKAPK2, MFNG, SEC11A, NAE1, MBIP, GTPBP2, SIRT4, HAUS1, CSNK1G3, BATF, RAB4B, WDFY1, MT-ND1, MPI, PPRC1, ANAPC4, VAMP4, RANBP9, HEXA, RPL26, RBL1, SLC4A7, PRNP, TLR1, PIK3IP1, AIMP1, RAB30, TIMM9, LPXN, KYNU, BLOC1S2, C2CD2L, STAP1, ZC3H8, WDR54, ATG16L2, AK3, ACOT13, TAPT1, SLC9A8, GPATCH2, CCDC6, CCT4, EIF2AK2, VPS4B, ACER3, LEO1, COPS4, EIF4A3, TRIM32, KRT10, RBAK, DUS4L, ST13, NUP58, CRTAP, DIS3, KLK8, NOL11, CENPT, WDR46, SNAPC4, UBE2D3, CPA3, ZBTB46, SERINC3, NLRC4, VAMP8, FBXO10, DRAM2, TPST2, CXCL3, FADS1, SAMD4B, SCAF11, GGNBP2, SIRT2, P4HB, BRF2, CTLA4, ADAMTSL4, PABPN1, GDF15, PPM1L, LCP2, C1QBP, WASL, CADM1, STK32B, SNTB2, CMTM6, ATG10, MRPS18C, VPS36, CLP1, MRPL17, TRPS1, MTCH2, NENF, PLPP4, ARHGAP24, ARPC5L, RPP21, ITIH1, PNPLA1, GM2A, SAFB, SLAIN2, LNX2, DPY30, NDUFA10, TCTN3, TRPV2, SNUPN, HACE1, RRAS, SLC19A2, ZFP90, RFC4, MDH2, HYAL2, GABARAPL1, OSBPL2, IDH3B, IQCF5, NUB1, DTX3L, COX6A1, SLC7A6, POLD2, SLC2A3, EMC4, DCAF13, TFB1M, HCFC1, ZDHHC12, RBX1, LZTR1, KBTBD7, HADHB, DDX28, KLF13, TMEM205, NDUFA8, LIMK1, PDCD5, NTAN1, KDELR3, TAF5L, AP3D1, SLC24A3, GEMIN7, SEMA5A, DEGS1, MRPS18A, SLC6A4, NOP53, IFT81, NOP14, HCLS1, SLC40A1, NUS1, CTNNAL1, HINT1, KCTD9, ZCRB1, NRG4, PHACTR4, NDUFS3, NPM3, COMMD6, NDUFAF2, NCF4, CHKB, MRPL53, ATP2A2, TAF11, LIMD2, PLAU, CYLD, ZCCHC18, SIDT2, ACSS1, CHN2, SSRP1, OTUD6B, ATP5PD, ALAD, BAG1, RBM4B, SRPRA, DYNC1LI2, USP24, RRAS2, POLI, HNRNPLL, TRAF1, RGS19, STT3A, TCP11, GLT8D1, CKB, SMC5, MAPKAPK3, ANKRD46, EIF2S2, SPEN, RNASE6, CREG1, LYL1, TXN2, MED27, CD69, ENO2, NME7, THOC7, PUM1, NFYB, HAT1, CWF19L1, RPA3, MEGF10, FIS1, REEP3, MOCS2, EPM2AIP1, RAP2A, PEX14, ATR, FYCO1, APPL1, C1GALT1, MRPL1, SLC39A11, TNFRSF13C, CREM, ATP5F1D, MRPL10, ZNG1A, SLC2A6, DYM, RCC1, ZNF638, ITGA9, IPO8, CCDC126, DTWD2, PSMD14, TUBGCP2, RHOG, SKP1, ELAVL1, KRCC1, CUTC, DUSP16, TNFRSF4, RASGRP3, VPS29, ENPP5, RB1, UCHL5, GTF2IRD2, SH3BGRL3, PTGES, ARL8B, PDCD10, ARL8A, BNIP3L, GNL2, PAPOLG, RFXAP, PIP5K1A, NUCB1, IDI2, RHOB, NR1H4, CCNT2, NPC2, MMS19, FOXP1, FLYWCH2, ICAM1, THYN1, HMGN3, NPY, SPART, GARNL3, ACBD3, DYNLT3, ERO1B, BRCC3, BCO2, LMO2, ANKRD10, SPNS1, PRDM9, TLCD4, CALM3, POLR2E, TACSTD2, CD3D, OTUD4, NCBP2, SLCO4A1, SLAMF7, BBS4, AREG, MAGOH, GBP6, FAM156A, FTSJ3, TTC27, STX12, NDN, PDCD2L, EMP3, ULK2, BAG6, CDCA2, SNX30, DNAJC7, AATF, PHF11, GDE1, FASTKD5, RPS24, CIAPIN1, GJA1, ARL3, YJU2, PUS10, DPEP2, ATL2, RNF20, ETAA1, ETFRF1, MPND, CSNK2A2, HIRIP3, PRKCB, CD27, RAD52, PPIL1, SLC9A7, LIPH, MID1IP1, ZC3H15, PSMG3, MCOLN2, NDUFA7, PRPSAP2, CCT6B, TPBG, NXT2, S100A9, GPR180, GNG2, TEX2, SUGT1, RNF31, HEXIM1, MCM2, WDR75, ALDH4A1, MAML2, RALY, PDIA6, HLX, CNP, CTNNB1, SSBP4, BCL6, TRIM56, FIP1L1, C1QC, BLOC1S1, MAPRE1, UTP4, PSAT1, EBI3, RHOT1, BTK, SENP7, TPT1, METTL9, CD2, TAF1D, DDX21, PYROXD1, CNKSR3, SNX14, UBOX5, FHIT, DPH1, CD6, SAA1, DNAJC14, TMEM179B, TLCD1, ST3GAL6, ARHGEF3, COMMD4, IL12A, SFXN1, CD82, LGALS4, CFL1, KRTCAP3, NAPSA, DCTN5, IL6, ABCG1, TOMM34, TPCN2, NIPA1, SGMS1, SUPT5H, XDH, DBR1, WDR77, RPL18A, SLC25A11, ERI1, HDAC2, HSDL1, SLC11A2, GPR107, KLHL25, NHLRC1, PES1, ZBTB14, SLC25A36, RPS19BP1, NFKBID, PCGF5, ARHGAP21, YIF1B, MAD2L1, LGMN, ULK3, SCAMP3, SLC30A1, ADAM9, BCL3, CLEC6A, FEZ2, ADARB1, STAG3, TMEM68, ATXN7L2, DNAJA2, SLC7A8, FABP3, PUS7L, AFG3L2, UBLCP1, CATSPER2, YWHAB, BUD31, RYBP, HNRNPAB, YBX3, EIF2B3, NECAP2, KMT2E, SLC25A16, SQSTM1, RSL1D1, GPRASP1, CNIH4, ENOX2, ELP6, NSRP1, KDM1A, LAGE3, RPN2, ZSCAN12, PLK3, DNAJC18, COG1, UBE3B, PHAX, RAB32, IL1RN, DNMT1, ACVR1C, KLK4, PLP2, WDR74, F13A1, AKNA, GDF9, MREG, SHARPIN, AMIGO2, ACTL6A, ADK, NRN1, KRT18, SERGEF, BLCAP, DIS3L, RABAC1, PRIMPOL, PRELID3B, AOAH, TBC1D25, TXN, KDM5C, AP2S1, DCLRE1B, POLG2, ST6GALNAC2, COG6, RCCD1, SLC30A6, LAMTOR2, VMA12, NEK3, PWP1, PTPRA, TBC1D23, SERINC1, NOTCH1, ARFGEF2, ALG2, POLR1E, SLC6A8, PUS3, B4GALNT1, SMARCAD1, STK40, GAPDH, BRD3, KLF2, TNNT1, IKZF1, TAX1BP1
Column: pone.0032150.s001.xls-Sheet1-Unnamed_1
Caption: the four groups and the group of 3,692 differentially expressed genes are summarized in **Table S1**  (XLS)  Click here for additional data file

Genes (1506): ELOB, HSBP1, UBE2V1, ZSCAN12, TRB, PTPN6, ADRB2, PPM1L, ENO2, MSH6, XDH, ABCB7, B4GALT7, FAM156A, RBM15, ERRFI1, KDM5C, TNPO3, ATF3, NUS1, ZMYM5, SLC31A2, SEC31A, TRIOBP, BCKDHA, POU2F2, APOE, DNAJC17, HUWE1, SRSF1, SSRP1, SH3BP2, TREM2, IAH1, NID1, RELB, GAPVD1, SUPT16H, NDUFA11, PUS7L, MRPS33, HMGCS2, RAB26, HAMP, NUPR1, CXCL14, CEP135, ARL1, BCL2, KRCC1, MAP2K4, GNA13, BATF2, LCN2, DTWD2, GTF3C3, WWTR1, CHRM3, SLC29A3, GPR68, CDKN2B, MEGF10, EMILIN2, GTPBP8, CD68, CUL4B, HTATSF1, UBB, TFIP11, FOXN3, POU2AF1, UBL7, OSGEP, PXMP4, LRRC8C, IL10RB, CNOT4, SCLY, CFAP20, CHMP5, PCBP4, CUL3, CAMKK2, PPRC1, HMOX2, PALLD, ARID3B, CALM3, FLYWCH2, SEC24C, SENP3, UTP6, TIAM2, ZXDA, SOS2, GMCL1, RNF20, TREX1, RPS6KA3, PSMB6, BRF2, TMEM192, UNC13B, CSNK2A2, TIGD2, GNA14, DNAJC14, ATF6B, SLC4A7, ARMCX5, NDUFA12, IQCF5, PATL1, ARMCX2, ADK, SUMO2, TMEM9B, NUB1, CD52, ITPR2, HYCC1, PCBP2, SRSF9, KCTD5, STAT2, ZBTB7A, IP6K1, E4F1, TBC1D2B, ZFYVE27, TPM1, XPO6, PDLIM4, C1GALT1C1, TOP3B, INTS11, GTPBP6, PSMG2, DNER, BNIP3L, TRIM25, RRAS2, POLE4, WIPF2, MVD, PGPEP1, BRCC3, DPY30, NR2F6, SNX5, PDCD5, SLC8B1, ATOX1, NR1H4, SUMO3, KPNA3, GRINA, TCEAL8, RHOU, RNASET2, UPP1, SMC5, SEC63, H2AC8, SNX7, IL1B, FKBP9, CASP7, RBM43, NDUFS3, ADAM32, PLEKHO2, SLC26A6, TSHZ1, KLHL6, TNIP1, EGR1, LY6E, SEMA4A, TLR2, MLXIPL, SETD2, PIGL, H2AC13, MAPKAPK3, MX2, NXT2, CXCL3, CAMP, SCCPDH, PGLYRP1, TPD52, EID3, GOPC, ARL8A, BMAL1, SUPT6H, PPTC7, PPIA, BDH2, STAG3, POLR2F, EDN1, TCEAL9, SLC7A11, ARFIP1, SLC22A4, EIF4EBP2, DTX1, KMT2A, ARMCX3, MRGPRX2, STAU2, NKIRAS2, ATP6V1B2, IL10, RPS6KA2, VAV1, GBP3, PAPSS1, NFE2L1, RPLP1, UBE3B, CENPT, SNX6, SEPHS1, COPS6, FLNB, AHNAK2, ATP5PD, SPSB4, CMPK1, SLAIN2, COX7A2, TNFRSF1B, COQ4, ATG12, STAT1, ALYREF, ZCRB1, HOXB4, LPXN, DHX33, CRIPT, RRAGB, IGFBP5, SPART, MARK2, LMAN1, KLF9, WAS, DDX41, MIB1, LYL1, PRPS1L1, FLVCR2, PRTN3, PGD, CCT6A, HNRNPL, LIN54, TAOK1, SENP6, SUN2, DDX25, PRELP, SULT1A1, MREG, NARF, DCAF13, PRPF8, SLC2A6, BUD31, ODC1, CST3, PRSS35, COX6B1, IFI27, GPD2, CTSE, ETFRF1, CHAF1B, POLR1E, RYBP, COX6C, CHST7, IPO8, CD14, ARG1, BMPR1A, ACBD3, DYNC1H1, RGS10, CCNO, TESK1, ATP6V1E1, ST3GAL5, TMEM135, SETD1B, ADARB1, PRICKLE3, UBL4A, VAPA, PCMT1, FBXO10, BABAM2, EPHX2, ZYX, HPS5, ZEB2, KMT2E, CISH, ADAMTSL4, IFT80, GBP1, RBAK, VRK2, EMP2, CTNNBIP1, PSMD14, CCRL2, TIPARP, SUPT4H1, E2F2, NKRF, MAML2, RPS16, GPX1, VCP, PLEKHA3, MAPRE1, ANKRD49, JUNB, DNAJB9, RAB22A, MAD2L1, PRDX5, RPAIN, C2CD2L, IRS2, RPS5, TNRC6A, IPPK, NDST1, AMN, RAB3D, SPRR2A, PAIP2, IPO4, PLA2G7, COASY, ZBED4, LGALS3BP, GNAI2, TMEM164, TMEM63A, VSIG4, PTX3, NOL11, CEBPB, DDX19A, LAGE3, GATA6, NISCH, GNG2, CCT4, TAGAP, CYBB, SUGT1, PIP4P2, MUC13, TRAPPC4, CCNG2, OSM, FABP3, CMA1, KLHL25, PSME1, CD3G, DIS3L, DENND3, NFIX, PYROXD1, BEX4, POLA2, CLCN7, IFNG, GLRX, P4HB, ALKBH6, SMAD2, SNRPF, AFTPH, SLAMF9, LAMP1, VAMP3, KDM2A, CCL25, RASGRP3, ENOX2, RNF148, CD274, PNO1, TNNT3, NT5E, NAB1, FIS1, GIGYF1, KLHL14, SELP, ATP6V0E1, MRPL34, FXYD5, PPIB, CAB39L, DNAJC5, KLHDC2, INSL6, TEX2, GPR84, GATA2, EDC4, NKG7, CATSPER2, KLK4, PLEKHB2, EMP3, CCL17, AIMP1, PSMA4, RELL1, KAT7, XPNPEP3, CHST10, DBNL, ORMDL3, F8A1, CNRIP1, PFDN2, ITPRID2, CYTIP, PHF21A, RND3, GLB1L, TAP2, NFE2, GDF15, NDST2, FOXN2, PLP2, TTC28, ZEB1, GAPDH, WDR75, APOBEC1, IRF5, SLC6A13, TMEM208, RRP12, GTF2H3, FPR1, TSPAN14, UBE2D3, NFKB1, BRPF1, CDKN1C, IGFBP4, IPO5, ANAPC13, KCNK10, PDRG1, RIPK3, FADS1, GZF1, PCNA, UQCRC1, TRAF1, EXD2, TGFB2, TM6SF1, MAT2A, ARPC3, NDUFAF2, CALML4, CCNG1, AHDC1, GBP2, MRPS16, SFXN4, FLNA, PPIP5K2, GMFG, TPD52L2, ATXN7L2, PSMD13, VARS2, PLEKHM2, DGUOK, CARHSP1, CD93, BCAP31, CXCR3, ACTA2, TSC22D2, LEO1, GNB1, NTAN1, S100A8, TIMD4, ARPC1B, SEMA5A, DOCK6, JAKMIP1, TRIM56, CTTNBP2NL, HSPE1, SRSF3, ANGEL2, HAVCR2, ARHGAP21, SEC11C, CYC1, MYO1F, GSDMD, ARF4, EVI5, CD53, FEZF2, RABGEF1, SGMS2, NT5C, CD47, CSTF3, ULK3, GNB2, HNRNPLL, MAPRE2, ZC3H8, FAHD1, RAD1, CYP7B1, DDX52, HS2ST1, OSBPL3, CLASP1, EIF2B2, TOMM34, NDUFA3, WDSUB1, PRKAB1, TUFM, FARSA, BLOC1S1, G0S2, GPATCH4, ZNF638, KLF7, LSM6, IFITM1, CAP1, CHKB, STK32B, ACVR2B, CPSF2, CIB1, RPL4, NOL9, MEIS2, ACBD6, CXCL10, TCF25, SLC25A37, COA3, NIPA1, PDAP1, CLEC4E, RBM45, UBQLN4, CYP1B1, PPP1R3F, KPNB1, SMARCAD1, ELL3, CIITA, CWF19L2, MTERF1, MYBPC2, RPL27, LYSMD1, TWF2, BAX, DEDD2, TULP4, JAML, CMTM4, DTX3L, SAP30, SMARCA1, PHOSPHO2, RHOV, BAG1, CRCP, TRIM72, PTGIS, GEMIN7, AHRR, IFNAR2, DYRK1A, ARRDC4, ARHGDIB, AGFG1, ARIH2, PHAX, CHN2, APBA3, CETN3, OXCT1, GGTA1, GAMT, TXNDC12, NDUFB10, DCAF5, HCFC2, NRP1, TLCD4, PPP4C, WHRN, SYAP1, HS3ST1, MYEF2, ADAM9, STK40, SLC15A3, GPR171, EXTL2, MSS51, CNR2, APOC1, RNF213, PIN4, CCL5, HSD17B10, GINS4, GNL2, DDAH2, RHBDL2, EDNRA, OSTF1, RAF1, HACE1, RAE1, F5, IRF1, SYN1, IL15RA, GLG1, ACTB, STARD4, ASB2, RAPGEF2, SNX33, DAG1, SREBF2, SF3B3, SLC3A2, S100A11, CTCF, DDX24, EPGN, TIAM1, TTLL2, EHMT2, G3BP2, CPAP, ASS1, IGF1R, ALOX5AP, CD2, UXT, THOC6, CTSK, STAMBPL1, PPP1R12A, AREG, ADIPOR1, ASPRV1, EED, SLC25A16, RGS19, RCC1, MPI, MED16, WIPF1, CSF2, RAB24, MMGT1, OOSP2, TAB2, SLC40A1, NAGK, AGRN, CREM, CTSS, GNAZ, PROS1, ARHGAP29, TTC13, OAS2, GABARAPL1, PLK2, DPH1, GLE1, KLF2, RILPL2, MCRS1, REEP3, MOGS, RASA1, WSB2, KCTD12, COMMD5, CCDC82, ID1, CLDN1, HADHB, TSEN34, RRP1B, IFITM3, BCL6, F13A1, YIPF4, SSR2, CEP152, GTF2H5, CXCL9, NCOR1, SEC61A1, SPHK2, NEU2, SDHD, ABCB4, MTF2, ANKRD10, KMT5A, METRNL, COPZ1, CDC73, MT-ND1, CHERP, MTPN, SDAD1, ETFA, FCER1G, PLRG1, B9D1, GPR65, RNF40, UBE2E2, SMC6, LAMA3, XKR8, CAPG, IFT52, ENOPH1, MED11, SGMS1, TMEM51, IDH2, BTG1, CPSF6, PTGR2, FRAT2, LMO4, DDX1, PLCL2, CCL4, TPCN2, VAMP8, MYL6, GNL3, AGPAT4, P2RY1, ATP6V1A, ALG10B, NDFIP2, HUS1, UBE3D, ZHX2, CLIP1, USP24, IRAK2, BCAS2, SPATA13, EXT1, MBOAT1, TXN2, ADGRL4, ASCC3, PRPF4, KCNK13, MMP9, TENM4, OSTM1, BIRC3, ATR, IRAG2, FOS, IER3, AHCTF1, STT3B, AHI1, FGD2, UBA2, TIMM50, MMP25, ATXN2, PTAFR, PFN1, SLC4A1, ELAC1, SOCS2, KLF13, MRPL50, NFYB, MDH2, OBI1, HIRIP3, IFI30, PRKCB, TMEM176B, RBM12, AVPI1, COL4A1, DNAJC18, TRIM32, TMEM140, MMS19, PDIA3, IL17RA, KTI12, SELL, SLC25A39, CLPX, MCEE, MDFIC, GATAD2B, WASHC3, LTV1, EIF5, MAP2K3, IRF9, CHD1, KLHL41, CD70, SH3YL1, NADK, LCMT2, CADM1, TXNRD1, ADGRA3, PA2G4, PRICKLE4, S1PR2, SSNA1, ERP44, POLK, MED23, DYM, HIC2, MITD1, RPL21, MTREX, ABCD4, PEA15, CXCL13, APOBR, CHD7, TMEM154, PTGES, SIGLEC1, COX18, NDUFB5, SERGEF, ZSWIM4, MYL4, GPR176, IRF4, RAB30, AIF1, HEXA, BLOC1S2, PARVG, RAB37, CDC42EP2, GPR107, RPN2, PSMA7, FZD6, TNFAIP2, FARP2, HS3ST3A1, RBBP9, NUCLEOLIN, UBA7, GADD45B, SVBP, HCAR2, PRMT5, CAPRIN1, POLR2D, PARP12, DMAC2L, NFATC2IP, PHF11, VPS25, PIK3AP1, GOLGA5, POLG2, ASTE1, ARF6, TMEM109, CCDC43, CDK2AP2, TAL1, NIT1, DCUN1D5, MKNK2, CCL3, CNKSR3, PIGX, SLC25A3, COG1, ATP2A2, DCSTAMP, SLC30A6, ALDOA, CYCS, THOC7, COX11, USP6NL, PTK2, UBL5, ITGA9, ATP5F1A, EXOC8, ZC3H12D, MANBAL, CLDN10, ZBTB41, RPS6KA4, ACER2, CD48, SLC35A4, CCR6, SRD5A3, STT3A, INCENP, FIGNL1, INHBA, KRT10, MYO1G, TRIM39, SRRT, EPS15, PRKX, PIGZ, HAUS1, ASZ1, SAMD4B, ATP5F1E, AHSP, SCNM1, ARID5A, SLC25A33, DENND1C, GJA1, BTLA, SMAD3, ADM, EBI3, PPIP5K1, ACOT13, PPP1R10, BIN3, RNF19B, DHX58, ATL2, UTP15, MAF1, TPST2, JOSD1, ISG20, RBM18, GPR141, ZBTB22, IFNLR1, TRIAP1, SOCS3, AOAH, HNRNPAB, AXL, COX6A1, GSTK1, GM2A, RBM8A, MACROH2A1, MIF4GD, DCAF6, BRIP1, ZDHHC21, CD9, MRPL52, WBP4, KCNN4, VPS4B, RSAD2, SKP1, STX4, EMC4, SH3PXD2B, UBR5, CXCL16, MED31, MAP3K11, CLEC6A, MRPS30, CC2D1B, KDM1A, BAIAP2, KCTD1, STIMATE, MGST1, PPP4R3B, SLC23A2, KIF20B, SMPDL3B, RPL18A, CAMK4, CLEC2D, TMEM87A, NIPBL, CDKN1A, CD3E, LGMN, TOPORS, IL6, VPREB3, POLB, RWDD4, DAXX, PRKCD, SPG21, DAP, GUCA1A, FXYD6, IL4I1, CYBA, MRPL28, SLAMF7, NOXO1, CORO1A, OPTN, ATXN1, WDR77, ANKRD28, MVP, PDCD4, IDO1, IL3, ARHGAP45, BTF3, STK17B, DUS4L, RP9, TPT1, PNPLA1, LEMD2, TFB1M, SLC25A17, SPATA6, DERA, POLD2, CD84, TNF, METAP1, TTC4, NR2F1, DAD1, NPHP4, GTF3C2, ELP6, WDR54, MT-ND6, ACP2, PTER, BLTP3B, ZFYVE16, FLT1, NDN, SHISA5, MXD1, SLC50A1, CISD1, ARIH1, HVCN1, NAA16, COX7B, COLGALT1, NOC2L, VMP1, ZBTB1, HSD17B12, DEF6, INO80B, CLEC4G, CDC42EP4, CTNNAL1, MYSM1, SH3BGRL3, ELOA, PSMB7, ALG11, MT-ATP6, TNIK, MTMR1, SBDS, C4A, WDR73, ANXA2, NAE1, MFAP3, WDR59, UBAP1, TCP11, C1GALT1, H1-0, RRAS, PPP1CA, NDC1, FOLR2, CAMTA2, DNAAF10, CD8B, NUP43, CHI3L1, LY6S, SIRT2, IPMK, ARL10, RPL24, CAV1, TRPV2, PSMC1, LETMD1, DYNLL1, DRC4, PRPF18, NDUFA9, HP, CCDC90B, IQCB1, LIN7C, ERCC1, SIAH1, SUPT5H, CHD8, CRYL1, PDLIM7, CENPL, MEFV, CEMIP2, MICAL1, GPR180, MOCOS, FTSJ3, SLC75A1, PHF13, UCHL5, TMEM179B, FOXK2, PLA2G15, APEH, SRR, TCF19, LGALS1, FAIM, SPATA21, SLCO2B1, PHF12, GPC1, PSAP, RBM26, UBE2D2, ICAM1, IL13RA1, TRMT10A, DENR, FLVCR1, GSTZ1, DDX46, ZBTB7C, RETSAT, NECAP2, TFG, MED24, KYNU, TOLLIP, TOR1AIP2, WDR1, IL1R2, NFAM1, IFIT2, ENPP4, NFKBIA, MAP1LC3B, EHD1, PRIM2, TRMT10C, PUS3, VAMP4, RPL22L1, R3HDM2, THBD, RTP4, TNNT1, S100A9, ALDH6A1, NRF1, NOCT, HTRA4, ECM1, ILF2, DYNC1LI2, LMBR1L, WHAMM, MMRN2, BZW1, LTB4R, SMOX, CTSC, POLD4, EIF6, ZNRF1, GRWD1, TBCA, CSNK1E, ALAS2, PIK3R6, ZC3H15, IGSF6, SUPV3L1, NMD3, AMIGO2, TNFRSF13C, LSM2, DPEP2, RPRM, SNRPD2, FGL2, RNF11, HELZ, FYCO1, SPTLC2, GTF2E2, PPP2R5E, ATP13A2, SCIN, CHCHD7, DGAT2, SELENOK, RHOG, ACLY, PHC2, RNF6, PSMB10, GTF2F2, SQSTM1, ORC3, GTPBP2, TMX4, SCHIP1, MTRF1L, RASSF1, IRF7, PROK2, DNAJB11, TRPS1, PDSS1, GDF9, PHF20, IFRD1, CD55, CCNH, CXCR4, PLK3, COQ2, FEM1C, PHTF2, PIGF, ACOD1, HINT1, OTUD6B, TMEM44, RNF130, SMAP2, COMMD4, ARHGAP18, MRPS21, DUSP2, APRT, CNP, OSBPL6, MT-CO2, PSENEN, FBP1, NRDC, RPL22, DCTN5, YBX3, PFKFB3, BLOC1S4, GAS2L3, PIWIL2, UBFD1, OTUD4, RDM1, PSMD1, PCBP1, SSR3, NOD1, HIBADH, VWA5A, SORL1, DIS3, ID2, SDF2, LRRC28, SUN1, TREM1, RFC4, YPEL5, MAP2K1, BAG6, IFT81, GRPEL1, VPS45, NOP14, AKNA, SLC10A6, DECR1, CALCA, GPRASP3, SERINC1, TXNIP, ETAA1, PDE1B, MSRB2, PRDM15, EXOSC8, TARS1, ILKAP, CTSD, CALM2, MAP3K1, SPAST, MAPKAPK2, ZRANB3, DDIT3, PRDM9, IGF1, CCND2, CLDN12, BBS2, ERCC5, NDUFA10, ATG16L2, PPID, TRNAU1AP, EIF3J, NDUFA7, LY96, TMEM38B, PITPNM2, KLHL7, YWHAQ, PHF3, PLK4, IL4, PLAU, ERI1, UACA, GABARAP, GNGT2, ACADVL, LY6D, BANF1, WNT2, ZC3H7A, SNRPD3, PLPP3, NAPSA, DGKG, AZIN1, SRFBP1, RPS9, STARD3NL, YAF2, CYB5R1, KRAS, CD81, GFPT2, PLEKHM3, SELPLG, SERPING1, SH3BGRL, P2RX5, TMEM126B, ZC3H6, SMG7, ZC3H18, ARHGAP22, CCDC86, PF4, RAD52, PIAS1, PHACTR4, TXNL4A, KPNA1, GBP6, SAMHD1, COG3, RPF2, NARS2, CAMK2N2, PGAM5, LAMTOR2, HSPB6, FPR2, CORT, MED27, SLC7A6, TMED1, SFTPD, MID1IP1, SLC9A7, LGI3, CLCN3, HDAC4, LST1, FZD1, DYNLT3, NDFIP1, FDPS, SLC25A36, IPO9, SPCS3, SELENOM, AMMECR1L, ISCU, FHIT, RNF31, GALK1, BOLA2, ATG16L1, SPNS1, SDHAF3, HOXA5, PSMB4, GNG4, PABPN1, ATG5, ABCG1, DDX27, LIPN, SAA1, IL6R, ULK2, F2R, KCTD19, LRRC57, CCR7, NEDD1, GIMAP6, NUDT6, CFL1, TAGLN2, CASP8, EEF1AKMT1, FOXP1, PURB, SLC7A6OS, NQO2, TUBA1B, PTPRA, ARHGEF11, MOB3B, RACK1, EIF2B3, MAGOHB, IFITM2, NUCB1, PLS3, RIBC1, CTSZ, RNF139, GLIPR1
Column: pone.0032150.s001.xls-Sheet3-Unnamed_1
Caption: the four groups and the group of 3,692 differentially expressed genes are summarized in **Table S1**  (XLS)  Click here for additional data file

Paper: PMC3288072 (part 1 of 2)
